Gene lists read by software from the paper's tables and supplementary files (Rummagene). Names were converted to human gene symbols, whatever the organism studied; row order is not kept.

Genes (105): FA2H, CRIPT, NRP2, PLP1, HYAL2, SEMA4C, CSTF2T, CHRNA3, RNF128, HLA-DRA, HLA-DRB3, TMUB2, STIM1, NRG1, EPHB4, CTAG1B, SCFD1, IL16, CNNM1, BAG6, GFOD2, HLA-E, TREX1, HLA-DOA, BTN2A2, SCAP, FZD2, PTCH1, CD4, TXNDC12, UBQLN1, PCDH18, CD59, TFRC, ATP2B2, HGS, HLA-DRB1, HYPK, TMEM219, TMEM37, CNTNAP3, TMEM131L, HLA-DQB1, HSPA8, HLA-A, CYB5R1, PCDH20, TCTN2, CHRNA4, PGAP6, ERP29, CELSR1, UBQLN2, ZFAND2B, CNTNAP3B, NDOR1, ANXA6, B4GALNT1, ITGA6, POMGNT1, HERPUD1, HLA-DRB5, SIL1, TMEM59L, HLA-DQA2, UBQLN4, PACC1, SEMA4F, HLA-C, NAXD, MR1, EIF2AK3, HERC6, ACSL5, KDELR1, SCARB1, CHST12, BPNT2, TMEM39A, HLA-DQA1, HLA-DPA1, HLA-B, GABRD, HLA-DRB4, LNPEP, CTDNEP1, ATF6B, TGFBR3, MIEF2, ZNF205, SLC25A16, CD82, LRFN3, INS, IGLL1, TXNDC15, GAK, IST1, MIEF1, KLHL11, KIAA0319L, ST8SIA4, ITFG1, CD74, TIMM21
Column: media-1.xlsx-Table_S1-Label

Genes (84): ATP23, SAT2, OPTN, G2E3, USP35, SLC7A6OS, HLA-C, NEK1, DGKQ, HSPA1B, GDF9, PGAP6, TXNDC15, RASSF3, B4GALNT1, C15orf40, LY6G5C, ZNHIT3, SCAP, VMA12, GFOD2, STAT6, GPX3, HLA-DQB1, LIMK2, DECR2, DDAH2, SLC26A1, SAXO2, LRGUK, ZSCAN31, SAR1B, COG3, DENND6B, AP3B2, RBM6, GAK, HLA-DQA1, ACSL5, HLA-DRB1, VARS2, MOB3B, ATXN3, C9orf72, NME4, KCTD21, DCHS1, ZNF184, TCF19, ZNF391, IFNK, MOBP, SLC9A8, CPEB1, RESP18, HLA-DMA, TSBP1, C4B, SH3RF1, TAP2, C4A, PIGW, CAMLG, RANBP10, HEMK1, MEF2C, GOLGA6L9, NARS2, SCFD1, SKIC2, POLDIP2, DEGS1, FSD2, CSNK2B, MYO19, MICA, MRPL28, TMEM97, LY6G5B, IDUA, BAG6, HLA-DRB5, ATF6B, ZDHHC6
Column: media-2.xlsx-eQTL-C9orf72

Genes (13): B4GALNT1, ERGIC1, RGS11, SH3RF1, GAK, GGNBP2, CLIC1, SCFD1, HLA-DQB1, AGRP, ENPP6, HLA-C, MOBP
Column: media-2.xlsx-meQTL-ENPP6; media-2.xlsx-haQTL-ENPP6

Genes (429): SPAST, PSMC4, NELL1, PARP8, ASIC2, GYPC, CHGB, GSR, CSNK1G3, TMEM106B, FBXO15, DYNC1H1, PCP4, SLC1A1, DIAPH3, CAMTA1, NFIA, APEX1, SHROOM3, ADARB1, RBM8A, CAPN14, HNRNPC, GLT8D1, JUN, AR, FOXF2, RNF6, SCFD1, SRRT, SLC1A2, TH, FEZF2, SLC6A1, NFE2L2, NGF, ADGRD1, ERBB4, PRPH, TARDBP, ERGIC1, ANG, SYT9, DNMT3B, SETD7, ZNF512B, VRK1, SNCG, HNRNPA1L2, VPS54, SLC52A3, G3BP2, DNAJB1, UBQLN2, TIAM2, ELAVL3, C7orf57, IL10, FMR1, ZNF778, NTF3, PON2, NUDT12, RBMS1, HNRNPA2B1, CRIM1, HOXD8, IFT74, MACIR, SIRT1, CAV2, SETX, MSI2, PTGS2, ZNF410, HS3ST2, SMN1, DGKD, DHFR, CYP2D6, CFAP410, PCSK5, AQP4, FOXK1, GRIA2, ITGA9, FGGY, DBF4B, SNCA, RFTN1, PON1, KDR, NES, AIF1, CCS, MTHFR, IGF1R, FMO1, IGF1, CACNA1A, HNRNPAB, RAP1GAP2, ACSL5, SMN2, IFNK, VAPB, PLA2G4A, ELP3, RBMS3, GPR26, TBC1D32, KCNJ10, TMEM97, SOD2, MBTPS1, UTP6, HFE, GRK3, HNRNPH1, PRKN, SLC39A11, PSEN2, SELL, PNPLA6, CSTF2T, UBQLN1, BCL2, WDR1, G2E3, RANGAP1, MFN2, MAOB, DNAJC7, WDR41, DBR1, SLC9A8, TNPO1, CST3, SMCR8, C5AR1, HHEX, FBXO8, FUS, TIA1, ADGRL3, SPG11, CASP12, TIAL1, ALB, LUM, GPR132, ZNF746, PITRM1, CAMK1G, MATR3, TMPRSS2, CDH22, SOX5, ELAVL4, XPO1, ANXA11, CNTN6, SIGMAR1, PRDM1, ENO3, RBM33, IL2RB, CNTF, DPP6, CHRNB4, UBQLN3, ITPR2, VEGFB, TACR2, NAIP, CCNF, HMOX1, PON3, SFPQ, RBFOX1, C9orf72, AMPH, CHMP2B, PRNP, PLXDC2, VDAC1, PPARGC1A, HEXA, ODR4, ACTB, KRTAP21-2, NTRK2, HDAC6, RIPK4, DHX38, ELAVL1, HDAC10, S100B, KIF5A, SPTLC1, YWHAQ, EPHB3, LOX, DISC1, ELL, IL6, PTPRZ1, IZUMO1R, EPHA4, SUSD2, FGF2, CASP3, NOS3, HNRNPA1, DAB1, PARK7, MBP, ISL1, FOXA1, ARHGEF28, PFN3, BACE1, H3-5, RNF14, VEGFC, TUBA4A, IQGAP2, AKT1, ZFP64, OPTN, ERLIN1, LGALS4, KIF11, RARA, WDR7, BBS9, CASP9, RMDN3, TUFT1, RBFOX3, FOXA2, HNRNPH3, CRYM, CNTN4, GRB14, ZNF106, ALK, SEMA6A, MAPT, GFAP, CTNND2, C3, NTM, BCL11B, G3BP1, BECN1, VDR, SLC25A26, IQCF5, VCL, MOBP, PTPRT, LRRK2, FHDC1, PCF11, PVR, F7, SARM1, EPO, TXNRD1, IL18RAP, SRRM2, CHCHD10, PFN2, AGT, SLCO3A1, BCL2L1, ATXN1, SS18L1, HNRNPA3, ARSG, IGF2R, GAPDH, HNRNPDL, CD40LG, DLG4, SLC11A2, COL4A1, ATG7, WNT9A, KTI12, NIPA1, CRYZ, BDNF, TNIP1, ENAH, SYNE1, KIF13A, EPG5, SQSTM1, OMA1, CGNL1, SOX21, GSTP1, PLEKHG5, OPCML, TAF15, RNASE4, RAMP3, SSB, CREB1, OR5B3, VEGFA, CAV1, IKZF2, PINK1, HNRNPA0, CELF4, EIF5A, DOC2B, PFKP, TREM2, UPF2, PSPC1, VCP, TIAM1, NEK1, CDH13, CHRNA4, NEFH, ATXN2, CYCS, CDK5, NEFL, SCN7A, TMCC2, TP53, SPG7, ATP23, CHAT, TCEA1, LIPC, DAO, IL1B, UBQLN4, FXN, RBM14, FARS2, APOE, RNF19A, HSPA4, EFEMP1, ALAD, TLR4, CHRNA3, TNF, LIF, BCL6, DSC3, NOX4, GRN, NCBP1, TRPM4, CRYBG2, NCKAP5, B4GALT6, SOD1, GLE1, RAN, ALS2, ARPP21, FAM151A, ITGA2, SUN3, MOB3B, CNOT1, TBK1, SLC1A3, RNASE2, APP, NEFM, STARD13, DCTN1, OGG1, UNC13A, TRPM7, NT5C1A, GEMIN2, NCBP2, CX3CR1, MSTN, TSPO, PLEKHO2, EWSR1, GDNF, NETO1, TAFA5, GPX3, KIFAP3, LMNB1, IGFALS, EHMT1, PFN1, DNMT3A, XRCC1, FIG4, DDX20, ELAVL2, PDE4B, MAGI2, KIF1B, RAB5A, RTN4, SRCAP, ADAMTS20, GNG7, TNFRSF21, SUSD1, PSEN1, DAZAP1, HNRNPD, CHRM1, CCL2, HTT, DGKB, IDE, CHGA, GRIA1, ATXN3
Column: media-3.xlsx-All-Union_ALS-associated_gene_list_total_440

Genes (153): HNRNPA1, APEX1, B4GALT6, CHMP2B, SOX5, APOE, OGG1, FUS, CX3CR1, GLT8D1, SMN2, ALS2, SYNE1, BCL6, SLC1A2, CFAP410, VAPB, BCL11B, EFEMP1, HFE, NETO1, TREM2, SCFD1, ERLIN1, TARDBP, KIF5A, DPP6, ZNF512B, NEFM, ATXN3, PRPH, SS18L1, ARHGEF28, SPG7, NEFH, SUSD2, EPHA4, SELL, ATXN1, SNCA, CST3, SETX, CCS, VCP, VEGFA, VDR, LIPC, PARK7, CDH13, DIAPH3, CYP2D6, ANG, ELAVL4, SCN7A, SOD2, DYNC1H1, LOX, GFAP, SMN1, CNTN4, TIA1, PNPLA6, EWSR1, UNC13A, CSNK1G3, ADARB1, ALAD, LUM, PSEN1, NT5C1A, CASP3, DOC2B, CNTF, TAF15, SQSTM1, ERBB4, RNF19A, ZNF746, GRB14, FEZF2, PON2, RBMS1, SLC39A11, NEFL, DCTN1, MAPT, TUBA4A, ITPR2, SEMA6A, CAMK1G, SNCG, NEK1, DAO, HNRNPA2B1, TRPM7, ZFP64, MOB3B, LIF, NIPA1, CHGB, OPTN, SYT9, KIFAP3, PON1, ATXN2, PCP4, TNIP1, TBK1, DNAJC7, CCNF, PON3, SUSD1, ANXA11, PPARGC1A, RAMP3, CHCHD10, G3BP1, SLC1A1, GPX3, PLEKHG5, CNTN6, NAIP, CDH22, SPG11, FIG4, ELP3, SIGMAR1, TMEM106B, SPAST, DISC1, VRK1, UBQLN1, C9orf72, GDNF, KDR, VPS54, MATR3, MOBP, UBQLN2, CAMTA1, CRIM1, GRIA2, SOD1, CRYM, FGGY, PVR, GLE1, GRN, PFN1, SARM1, OMA1, TP53, HEXA
Column: media-3.xlsx-All-Union_list_with_appearances_2_or_greater_database_total_155

Genes (100): MACIR, UBQLN4, FUS, ENO3, MOBP, HNRNPA2B1, SYNE1, HNRNPA1, DDX20, PON2, CACNA1A, PON3, UBQLN2, SPTLC1, CTNND2, PPARGC1A, C9orf72, KIF5A, GLT8D1, CHRNA4, IDE, SOD1, ATXN2, TMEM97, SUSD2, PON1, KIF11, PFKP, SQSTM1, PLEKHG5, CRYZ, CAMK1G, IFNK, PITRM1, CAMTA1, RIPK4, NEK1, SPG11, DCTN1, SCFD1, VAPB, ACSL5, PFN1, ARHGEF28, MOB3B, ITGA9, FIG4, NEFH, ANG, ELP3, VCP, SETX, CHRNA3, H3-5, TMPRSS2, ADGRD1, TRPM7, TBK1, CHCHD10, SIGMAR1, CCNF, PNPLA6, ERBB4, NUDT12, DYNC1H1, CFAP410, ANXA11, SS18L1, RNASE4, DNAJC7, DPP6, TNIP1, ALS2, TUBA4A, CHRNB4, FGGY, ERLIN1, EWSR1, G2E3, IQCF5, PRPH, CHMP2B, CAPN14, TIAM1, SARM1, NIPA1, KIFAP3, ZNF746, TARDBP, GLE1, VRK1, GPX3, OPTN, ERGIC1, DAO, OPCML, MATR3, UNC13A, HHEX, SLC9A8
Column: media-3.xlsx-Opentarget-Genes

Genes (257): FOXF2, APOE, C7orf57, FMO1, SPAST, MBTPS1, NCKAP5, SUN3, IL18RAP, RAN, PFN1, SMN2, CHCHD10, VAPB, CHGB, AGT, DGKD, NOX4, KIFAP3, CHMP2B, ZNF778, ALK, HNRNPA3, NTM, FBXO8, GEMIN2, VCL, DHFR, WDR7, PDE4B, PON1, KDR, ATXN2, F7, FAM151A, FARS2, FOXA2, EPHB3, COL4A1, NCBP1, UNC13A, SOX21, CHRM1, SMN1, RNF19A, NEK1, ZFP64, VEGFA, RNF6, TIAM2, RANGAP1, HNRNPH3, HNRNPA0, DBF4B, UBQLN3, SRRT, FBXO15, SEMA6A, KTI12, FUS, SELL, SIGMAR1, EWSR1, HNRNPD, CELF4, PVR, CCS, ZNF746, DAB1, TUFT1, PSEN1, OPTN, AMPH, HEXA, CRIM1, DGKB, KRTAP21-2, ODR4, LIPC, CDH13, HNRNPH1, DOC2B, SOX5, SOD1, GPR26, MAPT, B4GALT6, GYPC, FHDC1, HNRNPA1, TARDBP, TBK1, PCSK5, NEFM, CRYM, SLC11A2, PLXDC2, TIAL1, RBM33, GRB14, SRCAP, PFN2, GPR132, WDR1, SS18L1, MAGI2, IFT74, EPO, CSTF2T, TRPM4, ELAVL4, NAIP, FEZF2, EIF5A, MTHFR, ZNF410, PRPH, RBFOX1, GRK3, DYNC1H1, ELAVL2, UPF2, ALAD, EFEMP1, LIF, NETO1, DISC1, HNRNPAB, ELP3, ELAVL1, IL2RB, RAP1GAP2, PARP8, PTPRT, BCL6, G3BP1, DAO, SPG11, ADAMTS20, ARSG, EHMT1, ALS2, GLT8D1, NOS3, MSI2, NCBP2, NEFH, UTP6, SOD2, GRN, FGGY, TACR2, DCTN1, ELL, PSPC1, SFPQ, XPO1, PLEKHO2, ZNF512B, VEGFC, TAFA5, BCL11B, TUBA4A, SLC39A11, SUSD1, C9orf72, SSB, G3BP2, BBS9, CGNL1, SPG7, PON3, ELAVL3, XRCC1, VEGFB, IKZF2, SNCG, PFN3, ITGA2, WNT9A, HFE, TMEM106B, NELL1, MATR3, CYP2D6, LOX, ADARB1, SLCO3A1, NT5C1A, SYT9, SLC1A1, SLC1A2, IQGAP2, CHGA, VCP, TAF15, HS3ST2, TIA1, SQSTM1, HNRNPA1L2, FOXA1, IZUMO1R, HNRNPA2B1, CNOT1, LUM, CNTN6, ATP23, GRIA2, FOXK1, KIF13A, ERBB4, RNF14, DSC3, NEFL, VPS54, RBMS1, SCN7A, ANG, PRDM1, CDH22, CSNK1G3, HDAC10, TBC1D32, TXNRD1, NFIA, RBM14, SETX, UBQLN1, PCP4, PCF11, ITPR2, DPP6, SLC25A26, CNTN4, DAZAP1, OR5B3, APEX1, OMA1, ASIC2, ADGRL3, DIAPH3, STARD13, VDR, CST3, FIG4, DHX38, HOXD8, GNG7, RAMP3, TMCC2, PON2, GLE1, OGG1, SETD7, TCEA1, SHROOM3, CNTF
Column: media-3.xlsx-Refmap-Gene_Symbol

Genes (148): RAMP3, CAV2, LIF, CFAP410, PRPH, VEGFA, CNTN4, SELL, CDH13, SEMA6A, OGG1, SETX, SOD1, HNRNPA1, PCP4, CNTF, PON3, ARHGEF28, RFTN1, TUBA4A, SMN1, ANXA11, CSNK1G3, PVR, RNASE2, MOBP, DAO, TBK1, SPAST, ALAD, UBQLN1, SCN7A, VPS54, EPHA4, ELP3, GLE1, VDR, MAOB, LIPC, VRK1, TARDBP, SCFD1, GLT8D1, APOE, PNPLA6, TRPM7, SIGMAR1, DYNC1H1, SPG11, UBQLN2, SLC39A11, CDH22, CRYM, PSEN1, HNRNPA2B1, FGGY, MATR3, CAMTA1, ERLIN1, ZNF512B, SUSD1, SYNE1, LMNB1, TAF15, BCL6, EFEMP1, CST3, CAV1, HFE, NETO1, OMA1, SLC52A3, EWSR1, KDR, ODR4, SQSTM1, OPTN, DCTN1, ERBB4, NIPA1, SS18L1, CHMP2B, HEXA, PON1, FEZF2, ATXN2, ARPP21, CRIM1, LOX, TNIP1, DNMT3A, ZFP64, SOX5, KIFAP3, SOD2, ITPR2, B4GALT6, RBMS1, DPP6, ENAH, CHCHD10, GRB14, NEFL, NEK1, SYT9, CX3CR1, PFN1, ANG, CHGB, BCL11B, SARM1, PARK7, CCS, VCP, DOC2B, RNF19A, DNMT3B, PON2, NAIP, APEX1, PLEKHG5, CNTN6, ZNF746, LUM, NEFH, VAPB, KIF5A, AR, ALS2, UNC13A, CCNF, SMN2, CYP2D6, DNAJC7, SPG7, FUS, TIA1, SNCG, FIG4, DIAPH3, MAPT, C9orf72, SLC1A2, DISC1, GRN, ATXN1, NT5C1A, GPX3
Column: media-3.xlsx-ALSoD-Genes

Genes (100): TARDBP, PON2, IGF2R, C5AR1, SARM1, SETX, RARA, CASP9, PSEN1, GRN, DCTN1, SMN1, RBMS3, HNRNPA1, PFN1, VCP, SPG11, NEFL, FIG4, CASP3, TUBA4A, EPHA4, ATXN3, GLT8D1, PPARGC1A, PON3, SQSTM1, CFAP410, SCFD1, MATR3, IGF1R, TRPM7, AQP4, MSTN, ARHGEF28, C9orf72, PTGS2, MOBP, SMN2, GSR, KIF1B, TNFRSF21, SOD2, CAMK1G, NEFH, GFAP, DPP6, MOB3B, SNCA, PON1, VAPB, CD40LG, MAPT, NEFM, SOD1, SIGMAR1, CASP12, HNRNPA2B1, UBQLN2, TP53, CCNF, GLE1, KIFAP3, FUS, ADARB1, TNIP1, ANG, ALS2, SLC1A2, SUSD2, PRPH, ERBB4, SRRM2, DBR1, PLA2G4A, TAF15, DAO, EPG5, OPTN, CHCHD10, GDNF, EWSR1, KCNJ10, GSTP1, ZNF106, KIF5A, PSMC4, NEK1, SLC6A1, UNC13A, CHMP2B, VEGFA, C3, IGFALS, ANXA11, PTPRZ1, TREM2, TBK1, ATXN2, BCL2L1
Column: media-3.xlsx-DisGenet-Genes_list

Genes (123): HMOX1, TBK1, NGF, HNRNPC, TIA1, SIRT1, GRIA1, SLC1A1, TP53, HNRNPA1, WDR41, UNC13A, LRRK2, NEFH, RMDN3, DLG4, PFN1, BECN1, PINK1, FGF2, ATXN3, TNPO1, CDK5, TMEM106B, HNRNPA2B1, SMN2, SNCA, SQSTM1, ATXN2, JUN, VCP, DNAJB1, IGF1, CHMP2B, RBFOX3, G3BP1, CCNF, CNTF, GRIA2, IL10, AIF1, UBQLN2, EWSR1, SMCR8, ALB, RTN4, NES, FMR1, LGALS4, ALS2, NFE2L2, SPG11, CCL2, AKT1, TLR4, CX3CR1, MFN2, PPARGC1A, TNF, OPTN, TARDBP, SETX, SIGMAR1, APP, S100B, ACTB, CHCHD10, FUS, HDAC6, SMN1, ATG7, PRNP, TUBA4A, CHAT, MATR3, GDNF, FIG4, SLC1A2, ISL1, SLC1A3, DCTN1, MAPT, APOE, GRN, TREM2, CREB1, ATXN1, SOD1, ELAVL4, VDAC1, HTT, NEFM, GAPDH, BDNF, VEGFA, NTF3, PSEN1, PARK7, PSEN2, NEK1, NEFL, IL6, NTRK2, YWHAQ, VAPB, HNRNPDL, BCL2, CASP3, RAB5A, TH, ANG, BACE1, TSPO, HSPA4, PRKN, IL1B, KIF5A, GFAP, C9orf72, FXN, MBP, CYCS, RBM8A
Column: media-3.xlsx-Disease-Genes

Paper: PMC10996626
